Paper: PMC10972182
Gene lists read by software from the paper's tables and supplementary files (Rummagene). Names were converted to human gene symbols, whatever the organism studied; row order is not kept.

Column: membranes-14-00057.nxml-Table_2-Operating_Condition
Genes (7): C2, C3, C4A, C5, C6, C7, C9
